Paper: PMC8961073
Source: Rummagene, which extracts columns of genes from supplementary tables. Genes are given as human symbols even where the study used another organism, and not in the table's order.

Column: main.nxml--Unnamed_0
Caption: lower value of MFE and were the sites union are located in 3′UTR binding (**Table 2**)  Individual interaction between wheat miRNAs and human mRNAs at the 3′ UTR siteEPORALYCNTNAP4CCDC88CPCAREFRMD8CRYBB3PLEKHA6BTNL9KAT5PARVBPRKAG2CHST10RTN4RL1MTCL1GNAI2SMARCC2CSRP1B3GNT7KCNA2NOX5CBX7BCL7BMBD3SURF6CORO1BDRICH1ATPAF2DIAPH3ZNF518ALOC107985320TPM2LRCOL1
Genes (32): CRYBB3, GNAI2, SMARCC2, KAT5, CCDC88C, MTCL1, FRMD8, CSRP1, DIAPH3, LRCOL1, BTNL9, CNTNAP4, RTN4RL1, PLEKHA6, KCNA2, PRKAG2, DRICH1, PARVB, TPM2, B3GNT7, CHST10, CORO1B, ATPAF2, SURF6, RALY, BCL7B, EPO, PCARE, NOX5, ZNF518A, MBD3, CBX7

Column: mmc3.docx-0-Supplementary_Information_Supplementary_Table_2_Target_human_genes_involved_in_biological_processes; mmc3.docx-0-Supplementary_Information_Supplementary_Table_2_Target_human_genes_involved_in_biological_processes_1
Caption: Multimedia component 3
Genes (26): FRMD8, BTNL9, PARVB, NOX5, PLEKHA6, KAT5, SMARCC2, RTN4RL1, CCDC88C, CSRP1, PCARE, CBX7, MTCL1, CNTNAP4, ATPAF2, RALY, B3GNT7, MBD3, CORO1B, DIAPH3, GNAI2, CHST10, PRKAG2, TPM2, KCNA2, CRYBB3

Column: mmc1.xlsx-Supplemental_Table_2-Target_Gen
Caption: Multimedia component 1
Genes (688): DMXL1, SUOX, EDNRB, GPD1, TAF5L, RNF175, MAGI2, PLEKHA6, DOK1, PDE10A, SCART1, POU2F1, FOXD1, ARMC9, SNX29, CNOT9, ZNF740, SEC14L2, ACAD11, DHPS, VPS33A, EFHB, SFMBT1, TNC, F11R, FRMD8, PFKFB2, GLI3, RIBC2, IPPK, PCARE, CPNE2, CNFN, ARIH2, BZW1, SS18L2, ZNF629, TXNDC9, DCHS1, ZC3H8, ANKRD36, SCCPDH, ZNF32, LIMK2, PCDH8, GCK, CCDC171, TSTD2, FRG2C, B3GLCT, FBXO40, PNPT1, CALM1, MOB3C, RAB37, ENGASE, SLC6A7, KCNH6, CASP5, KIAA0408, KDM1A, NTNG2, ZSCAN25, MID1, TRAK1, PCDHA3, MAN2A2, ATRIP, SCTR, LDLRAP1, SLC25A25, DNAJC6, LRRIQ1, CAPN13, MRC1, DZIP1L, AHNAK, OBSCN, GPC6, ZBTB11, RIMKLB, SSH2, GHRL, SLC38A8, CIMIP2C, PCDHA13, PGAP4, RYR3, SMUG1, SNED1, IQGAP1, ART3, ZFPM2, MGAT4D, HOOK3, GPR22, TIGD7, MNT, KIAA0586, PCDHA2, SGF29, CCR9, RNF121, BEST1, ABCB9, GPR4, GREM1, NELL2, ZNF704, ITGB8, STAB1, MYO18B, SOX30, NCAPD3, STXBP5L, HOXD4, PPP2R3A, EXOC6, MAP1B, BSN, CAMTA1, TEKT3, CNTNAP4, ACLY, C4orf54, PDZD2, RALY, SLC25A1, CORT, RPS6KA2, GRM4, KCNB2, TRIO, RAD51AP2, VAPA, CMBL, ELFN2, RGS3, SUPT20HL1, TACR3, ALPK1, NACA, PEX5L, ST8SIA4, GINS2, ITGA11, N4BP1, BAHCC1, USP35, SLC9B2, TRIM71, CEP152, ZBED2, FOSL2, ATPAF2, TOX4, PRKAG2, TM2D3, PCDHAC2, ARHGAP26, SMARCC2, HECA, MFAP3, ZC3H12C, PRICKLE2, PCNX3, TMEM135, RNF112, RRAD, JAG1, MTCL3, WDR46, GPR153, CRYBB3, CHD1, TIMM10, BMP3, PLSCR3, CORO1B, ZNF174, CERS4, FANCE, GPR176, ELMO1, PKHD1L1, PDE1A, RTN4RL1, RPAP2, ADGRF5, RAPGEF6, XKRX, ZNF776, EIF3A, ABCC8, POLE2, MPRIP, RFPL4B, SERINC5, FYRD1, AOC3, ZNF814, ANKRD35, TPM2, BTRC, ADAM22, GPRC5D, MAPK11, BRINP1, BOC, ZNF184, APMAP, CEP63, STK31, TJP2, THAP9, RYR2, AAK1, RAET1G, TRIM41, ESR1, GBX2, SLC35D4, CEBPB, FGFBP2, ANKK1, RIN3, CD38, BMP8A, PCNT, CACNA2D4, BZW2, NINL, SLC24A1, RUSC2, RHPN1, GCC1, SPATA31F3, TTF1, THSD7A, PCDHA6, PALM2AKAP2, LASP1, SET, LRP6, NIPAL3, H6PD, ALG3, SKAP1, HIPK1, EPS15L1, FSTL4, TELO2, TOP2B, ABCC1, CHST10, CCBE1, TBC1D8, CASZ1, RUNDC1, ADH6, METRN, GNB5, CSRNP1, MRRF, IQANK1, HIRA, TEX13C, DAB2IP, CRISP2, FBXO10, NUP210, ITPA, CDC5L, NOL8, ZNF519, ELP6, CENPS-CORT, CYRIB, RBM33, PCDHA12, KCNA2, SBF2, PKHD1, ACSS1, CLCN5, FOXP2, IGF2BP2, KPNA6, STOX1, WASHC2A, RFTN1, SHE, GNL2, CFAP46, MTOR, CCNH, CREB5, SLITRK4, EME1, MLST8, DTX2, OLIG2, PRR23D1, SLITRK3, PPRC1, KIF27, MBD1, RNLS, BIRC6, ZNF701, USP6NL, C1orf167, PDZRN3, EIF4EBP2, FYCO1, COL16A1, PRUNE2, UNC119B, TOP3A, MDH1B, CDC42BPB, PITRM1, SMARCC1, NRG1, SUCO, ABLIM1, PTCH2, RNF183, ANTXR2, GDAP1, MYADM, GNAI2, CBX7, RAP1B, OVOL1, INPP5B, PBXIP1, ADPRM, TULP4, CYP24A1, CFAP61, C8orf34, MAK, WBP2, WDR75, POLR2A, ACBD4, TMEM151A, P4HA2, TBC1D12, ACVR1B, SLC1A4, SNRNP27, SPACA1, NCBP3, RCSD1, PRMT3, CYP27A1, ADAMTS10, SGPP2, MYLK4, CCDC40, ABCG8, KIAA1217, FGGY, UQCC2, DSTYK, PSMD11, GAB1, KDM3B, DYRK1A, LINGO2, CHRM3, ZFHX3, DDX5, PCDHA8, TNFRSF10D, DPH7, LIPG, DEFB119, GPR135, ABI2, REST, ADCK5, TBC1D4, ZNF619, NRG4, RPAP1, CDH11, AP1S3, JAKMIP2, NCAPH, SYNE1, PSMD7, ZBTB40, STK35, LYPLAL1, ARHGAP32, CHST2, KRT31, DRICH1, APOBEC3A, SETD4, ZBTB39, PPIP5K2, DCTN5, ARHGAP1, KRIT1, SLX4, BMAL1, ZNF618, TEX30, SIRAL1, RNF213, CLOCK, GRIN1, OTUD6B, MTNAP1, CRISPLD1, LMOD1, GDNF, APOBEC3B, TENM3, DLX5, SH3PXD2A, ASGR2, ELF4, ALG10B, RAPH1, ZBTB48, INTS4, PCDHA10, RASSF6, PSMD13, FRMD3, PHF2, CNST, RBM6, ZBTB14, ANXA11, MELTF, UBAP1L, CORIN, SLC5A10, PPARGC1B, PEG3, RBBP6, ABCD2, DSCAML1, RELN, DCP2, ZNF395, DIAPH3, TMEM178B, PCDHA4, USP43, LZTS3, ZNF510, MSRB3, SETBP1, IGF1, DRP2, BCAP29, ZNF518A, WDR1, RXRG, HPCAL1, TRDMT1, MAN1A2, BCL7B, ZFAND5, NOTCH2NLB, PRKACB, NOX5, USH2A, CCDC15, MECR, CBX5, DAAM1, REPIN1, TPST2, SLC8B1, CLTRN, ZC3H4, BTNL9, PIGV, PDLIM5, GAD1, NAT16, SURF6, MUC16, ASPH, SMG7, CSRP1, LYRM9, GABBR1, EBF2, MLYCD, FAT4, ADGRD1, KALRN, EPO, ARPC5, LRCOL1, NT5DC2, USP40, SGO2, USP11, PCDHA5, ERICH1, GEMIN5, CD2BP2, BACH2, PLXNB3, PARVB, AGO3, ADAMTS18, DHX37, C8orf33, MTARC1, SRGAP2, ZMIZ1, STON2, FAM209B, TMEM201, CEP43, SEC22B, SLC37A1, KSR1, TBL2, SCFD2, CDH6, HRH2, PELI3, SLC9A9, MST1R, DENND3, CASP9, ROS1, SNRNP200, TRIM37, MALT1, ARHGAP33, HMBOX1, ASPDH, FAAH2, FGFRL1, TAF1, RBCK1, RWDD1, MED27, CHI3L2, STX7, KCNIP3, TNRC6B, RGS6, TRIM72, CYFIP1, RNF8, YPEL5, ZSCAN26, SLCO4A1, THBS3, ZFP2, SESTD1, KMT5A, NUCB2, KLC2, NECTIN4, CHSY3, XKR6, COL11A1, DAAM2, GCLC, ANKFN1, HDAC8, PSMB4, WDFY3, VAMP2, ATP9B, YEATS2, CCDC88C, ATP6V1B2, MAFB, DNMT1, NSDHL, FAHD2B, TGOLN2, CDC25A, SPTLC3, BCAS1, PLXNA4, PCYT2, TCF4, MAF, YEATS4, ZC3H7B, HOXB3, TTC39B, TNXB, TMEM259, SPON1, BCLAF1, ATP13A1, RRAS2, ZNF234, IPO13, DHX8, PLCE1, CDON, MYO10, SCAMP4, RBX1, B3GNT7, FANK1, EXPH5, SAMD12, KAT5, OLFML2B, TAX1BP3, AP3M2, ATXN1L, HS6ST2, ZNF20, PRRT2, KLHL36, SNX13, CLEC3B, UBR5, GASK1A, VPS26C, SPAG9, FN1, PPM1H, TESK2, TMEM185B, KIF5A, SLX4IP, GRID1, MAFA, C5orf52, TBX19, GALNT3, TRPC3, LGI3, SRGAP1, GRM2, EPHA10, KIF2A, LRRC55, ZNF691, COPG1, CCN1, SYNJ2, MBOAT2, PCDHA7, MRM1, MBD3, PGAP6, NSL1, TNR, MTCL1, TMEFF2, CALN1, UBQLN4, KCNA7, CLDN20, USP12, BCAR1, FAM13A, CAMK2D, BRPF1, IFT22, MANBA, ZNF282, CCDC134, RAB5B, ELOVL2, HES7, ARID5B, NIPAL2, RP1L1, CC2D2A, LAMA5, ADCY1, TOMM20, GCDH, FAR1
